Paper: PMC5436885
Gene lists read by software from the paper's tables and supplementary files (Rummagene). Names were converted to human gene symbols, whatever the organism studied; row order is not kept.

Column: pone.0178041.s001.xlsx-Figure_1-Gene
Caption: Raw data used for the paper.(XLSX)  Click here for additional data file
Genes (8): MON1B, TBC1D24, WBP1, SLC18A2, IRF9, PMM2, TTLL3, PCCB
